Paper: PMC5881661
Source: Rummagene, which extracts columns of genes from supplementary tables. Genes are given as human symbols even where the study used another organism, and not in the table's order.

Column: ijmm-41-06-3422.nxml--Target_gene
Caption: was GAPDH. The primers of target genes used in this study are listed in **Table II**  Primer sequences used in the RT-qPCR analysisMMP13BMP3BMP4Neuropilin 1ADAMTS5p15GAS1Nox4PCNAVEGFACyclin IGDF15GPX1AggrecanCollagen type IIHIF-1GAPDH
Genes (12): ADAMTS5, BMP3, BMP4, GAPDH, GAS1, GDF15, GPX1, MMP13, MRPL28, PCNA, SETD2, VEGFA
